Paper: PMC10292929
Source: Rummagene, which extracts columns of genes from supplementary tables. Genes are given as human symbols even where the study used another organism, and not in the table's order.

Column: DataSheet_1.docx-1-Antibodies
Caption: patients; each provided written informed consent, with demographics and clinical characteristics as described in **Table S1**  Click here for additional data file
Genes (23): CCR5, CD244, CCR6, CD19, TBX21, CD4, CD8A, VSIR, CCR7, IL10, CD274, CD14, CD27, IL17A, NCAM1, TIGIT, CXCR3, CD80, TNFRSF9, TNFRSF18, ITGAE, CD69, CTLA4

Column: DataSheet_1.docx-4-Ensembl_IDs
Caption: patients; each provided written informed consent, with demographics and clinical characteristics as described in **Table S1**  Click here for additional data file
Genes (139): GALNT2, NCALD, CBLB, EMSY, BMERB1, CXCL13, PHTF2, ARHGAP10, SGK1, CD70, NIN, FOXN2, IQGAP1, WDR91, DDX60, ZBED2, KLF12, ATP8A1, ARSG, WHRN, CD27, CUL4B, SEL1L3, OAS2, TRPS1, GBP4, DROSHA, IPCEF1, SLC10A7, AKAP13, EVC2, RUBCN, GLDC, CNOT6L, F2R, LMBRD2, GZMB, ATP6AP1, ABCC1, ZBTB41, MTHFD1, UBASH3B, TYMS, APBB1IP, SEMA4A, SFMBT2, RDH10, TOX2, ST3GAL1, MINDY2, UVRAG, PPP1R21, ZNF44, CCDC28A, CREBRF, ZNF75D, TNIP3, SETBP1, GZMH, PLSCR1, CAB39L, DGKH, VAV3, ABI3, MX1, EEIG2, AOPEP, CCL3, ASXL2, TNFAIP3, FOXN3, HEATR5B, CMTM6, GRAMD1B, CASS4, VPS45, FRMD4A, TNS3, HAVCR2, ATG9A, ZBTB25, RAB27A, CCR5, ASCC1, FAM3C, ENOSF1, CD38, RRM2, BCAS3, CTSC, LYST, INPP5F, HECTD4, RIN3, SLC2A8, KIDINS220, COL6A3, ITGA4, OPRM1, WIPI1, IL18RAP, CTLA4, ZC3H12C, SERAC1, PIK3CG, ZNRF1, TTL, SPRY2, EDARADD, CD160, MDM2, BARD1, TIGIT, GBP5, TOX, CD80, PRKCH, LAG3, TBC1D4, PPP2R2B, ATAD2B, CDK5RAP2, PIKFYVE, TTLL5, ZNF224, ID2, OSTF1, GOLIM4, LBH, C19orf12, CD200, C6orf62, PDCD1, ATP8B4, WARS1, TNFSF4, MYO1E, SAMD9L, GALC

Column: DataSheet_1.docx-4-Gene_Name
Caption: patients; each provided written informed consent, with demographics and clinical characteristics as described in **Table S1**  Click here for additional data file
Genes (140): CD160, MDM2, CNOT6L, ZNF44, BCAS3, OSTF1, LYST, ASXL2, ZNF224, GALC, ITGA4, MX1, OPRM1, CMTM6, TOX2, C6orf62, SLC2A8, GRAMD1B, CASS4, ID2, EMSY, IQGAP1, TRPS1, INPP5F, MYO1E, C19orf12, VAV3, MINDY2, COL6A3, PIKFYVE, RDH10, DDX60, CDK5RAP2, AKAP13, AOPEP, TBC1D4, PRKCH, KLF12, SPRY2, CD80, KIDINS220, GBP4, PIK3CG, ST3GAL1, PPP2R2B, HAVCR2, EEIG2, SEMA4A, TNIP3, CD27, ASCC1, APBB1IP, CD38, GOLIM4, TTL, TYMS, NIN, CAB39L, TIGIT, CTLA4, LAG3, NCALD, RIN3, FOXN3, ATP8B4, FAM3C, SLC10A7, GBP5, ATG9A, ZNF75D, ABI3, UBASH3B, GALNT2, CCR5, RUBCN, CD200, PDCD1, CTSC, RRM2, HECTD4, FRMD4A, F2R, DGKH, ZC3H12C, GZMB, GLDC, CD70, ZNRF1, WHRN, TNS3, SFMBT2, EVC2, ENOSF1, ZBED2, CHN2, PLSCR1, LBH, CBLB, HEATR5B, ARSG, FOXN2, EDARADD, TTLL5, BMERB1, WARS1, TNFAIP3, LMBRD2, CXCL13, CREBRF, CUL4B, VPS45, DROSHA, GZMH, OAS2, TOX, CCDC28A, SERAC1, WDR91, IL18RAP, ATP6AP1, ABCC1, RAB27A, SAMD9L, IPCEF1, CCL3, BARD1, WIPI1, UVRAG, ARHGAP10, ZBTB25, ATAD2B, SGK1, MTHFD1, SETBP1, ZBTB41, ATP8A1, TNFSF4, PHTF2, SEL1L3, PPP1R21

Column: DataSheet_1.docx-6-NIL_Clusters
Caption: patients; each provided written informed consent, with demographics and clinical characteristics as described in **Table S1**  Click here for additional data file
Genes (79): CHPF2, ICOS, EDA2R, SEPTIN8, GABBR1, HLA-DQA2, SLC4A5, ANO9, CD3D, KIZ, TPM2, CXCL8, TNF, JAML, AIF1, SLC46A3, CCL3L3, UBQLN4, RAD52, HOXB2, MAP3K7CL, ATAT1, GARIN1A, HLA-DQA1, THEMIS, ACTA2, RASGRF2, ZNF780B, NSUN6, KRT7, CSKMT, ZNF80, CD69, FKBP5, EML3, IFNG, HCRT, EPB41L4A, NFXL1, AMZ2, KIAA2012, MT1X, ERAP2, GZMK, CLEC4A, RPH3AL, TIFA, CD8B, BCL2L11, SEC24D, GPR155, FLT4, CCL4L2, CCL20, CCDC74A, STAT1, RGL2, PDK4, ERCC2, GNB5, PARP8, MS4A7, SDC2, GPR171, NLGN2, GALR1, CCL4, HSPA4L, MTFP1, LMOD1, RGS1, DIPK1A, HLA-DRB1, MYLIP, SIRPG, RNGTT, TP53INP1, GBP5, IL1R2

Column: DataSheet_1.docx-6-NIL_Clusters_1
Caption: patients; each provided written informed consent, with demographics and clinical characteristics as described in **Table S1**  Click here for additional data file
Genes (90): FGL2, KIR3DL2, FCER1G, CD247, PLEK, STARD3NL, GZMH, CD47, RAB29, PLAC8, GZMB, HLA-DQA2, SYNE1, S1PR5, ADGRG1, BPGM, GNLY, FGFBP2, CYBA, EMP3, ITGA5, MTSS1, PRF1, SH2D1B, PCSK5, TPST2, CXCR2, CEP78, GTF3C1, KLRD1, HLA-DRB5, PTPN12, TXK, SAMD3, TYROBP, PAFAH2, CCL5, PTGDS, SRPK2, FCGR3A, GK5, LGALS1, TSPAN32, MYO1F, COL6A2, KLRF1, SPON2, PRSS23, UBE2F, CD300A, AK5, RAP1GAP2, SLC15A4, LAIR2, LPCAT1, CST7, SYNGR1, HSH2D, C1orf162, SELPLG, KIR2DL1, CARD16, HOPX, GSAP, THEMIS2, CX3CR1, CMC1, NME8, DIP2A, EFHD2, CTSW, KIR2DL3, ZEB2, RAMP1, CMTR2, TTC38, NKG7, LILRB1, S100B, SSBP3, CXCR1, ABI3, AKR1C3, RASSF4, C12orf75, HAVCR2, CTBP2, C1orf21, FGR, ITGAM

Column: DataSheet_1.docx-6-NIL_Clusters_2
Caption: patients; each provided written informed consent, with demographics and clinical characteristics as described in **Table S1**  Click here for additional data file
Genes (99): RPL35A, RPL37A, RPL9, EEF1A1, RPS27, RPS15, TPT1, B2M, RPS10, RPS13, RPS5, MT-ND2, RPL37, CD44, RPS2, RPL12, RPL13, RACK1, RPL28, RPS19, RPS18, RPL6, UBA52, RPL10, RPL5, RPS8, MT-ND1, RPL26, RPS6, EEF1B2, RPL24, HLA-A, HLA-B, RPL41, RPL22, RPL38, VIM, RPL4, RPL14, RPL13A, RPL32, RPL7A, RPL3, RPL30, NACA, RPSA, RPLP0, RPS14, RPS28, MT-ND3, RPL11, RPS4X, EIF1, RPL10A, RPL19, RPL29, UQCRB, RPL36A, RPS20, RPL23A, RPL27A, RPS15A, LTB, RPS17, RPS9, RPL34, RPS29, RPS27A, RPS3, RPL35, IL7R, RPS7, RPL8, RPS16, RPS23, RPL18A, RPL7, RPS3A, FAU, RPS24, RPL18, RPS12, NPM1, RPS11, HSPA8, RPL21, SARAF, RPL31, RPL39, RPS25, RPL27, RPL36, RPS21, FTH1, RPL23, RPLP1, RPLP2, GPR183, RPL15

Column: DataSheet_1.docx-6-NIL_Clusters_3
Caption: patients; each provided written informed consent, with demographics and clinical characteristics as described in **Table S1**  Click here for additional data file
Genes (90): N4BP2L1, TMEM167B, MTHFR, CCL5, ZFP36L1, SYTL2, GLA, SLC17A5, ZSWIM4, SAMSN1, ITPRIPL2, ZNF331, CCL4L2, SRRT, TERF2IP, CYSLTR2, CD69, TMED3, TOPBP1, SDCBP, KLRD1, NUDT14, DCTN6, AREG, GOSR1, ITGAD, ZFR, XCL1, TYROBP, ASXL2, CD8B, IL11RA, DENND11, MEGF9, APBB3, ZFP36L2, ACSF2, CD7, CCDC59, NPEPL1, XCL2, MALSU1, PARP8, CCL4, PRMT9, ST6GAL1, BABAM1, RAB37, SPRY1, MAP3K8, ID2, ACBD3, RGS1, PABPC1, PPFIA1, HOPX, CHPT1, SYTL3, IRF8, CCL3, ZNRF2, YPEL5, REL, FCRL6, CXorf38, NR4A2, STOM, TTC39B, LDB2, MON2, ZNF683, ARL6IP5, NR4A3, UGGT1, ACSS1, TRIM23, HCST, CMC1, CD160, IFNG, PRRT2, FOSB, MS4A1, CKLF, ZNF410, PIK3R1, NPM2, NOL10, FOS, PATJ

Column: DataSheet_1.docx-6-NIL_Clusters_4
Caption: patients; each provided written informed consent, with demographics and clinical characteristics as described in **Table S1**  Click here for additional data file
Genes (85): ZDHHC2, IL7R, TNFRSF25, ADAM17, SERPINB9, CD40LG, AMFR, OXNAD1, ZNF652, ADAM19, GADD45G, PIP4K2A, TTC39C, APOBEC3D, FOS, MTO1, LTB, CDC42SE1, PPP3CA, ATF7IP2, PLXNA3, R3HDM2, CD69, EGR1, TNFAIP3, SRSF6, ZC3H4, TNRC6B, RPS29, C16orf54, ICOS, SLC4A10, MDM4, SETD5, PABPC1, KLRB1, SPON1, C1orf56, CNOT9, RPL36A, BAG1, HNRNPH1, ANKRD40, RREB1, SLC12A2, SVIP, RBM6, STK17B, CDC42, CHN1, PPP1CB, B4GALT1, NUDT4, ATP1B1, NOCT, TSPAN15, CCL20, WTAP, DNAJC7, AP1G1, FAM76A, GIGYF1, JAML, RELT, FCF1, PHKG1, TAF13, RIT1, ABRACL, ARHGEF26, PIM2, TRA2A, IL18R1, SET, PRDM1, APOBEC3C, KDM6B, EIF5A, TSPYL1, TAGLN, CAPZA1, LETM1, RASGEF1B, APOL2, CTNNB1

Column: DataSheet_1.docx-6-NIL_Clusters_5
Caption: patients; each provided written informed consent, with demographics and clinical characteristics as described in **Table S1**  Click here for additional data file
Genes (99): RPLP2, RPL3, RPS24, CD69, ID2, RPL19, CXCR4, UBC, RPL30, RPL35A, XCL2, RPS3, RPL7, RPL11, RGS1, HLA-B, MT-ND3, ZFP36, RPS7, CCNH, MT-CO1, B2M, HLA-DRB1, ARHGDIB, RPL36, CCL4, RPL37A, H3-3B, RPS21, RPL13, RPL10, RPL26, RPS18, RPS28, RPL41, RPS15A, RPL37, TSC22D3, RPL21, SARAF, RPL31, RPL34, RPS20, RPS4X, RPL23A, HCST, EIF1, RPL10A, RPL27A, CD8B, MT-CO2, RPL9, CCL4L2, MT-ND4, RPS29, IL32, CD3D, RPL28, RPS6, HLA-C, MT-ND2, PPDPF, RPS19, RPL27, HLA-A, RPL15, RPL32, ATP5F1E, CCL5, RPS14, DDX5, RPS27A, RPL39, CRTAM, EEF1A1, RPS3A, GZMA, RPL8, TMSB4X, RPLP1, RPL12, TUBA4A, MT-CO3, RPL13A, GZMK, HNRNPA1, RPL18A, CD74, KLF6, FOS, HLA-E, CTSW, RPS2, ACTB, SRGN, RPS12, RPS27, RPS25, MT-ATP6

Column: DataSheet_1.docx-6-NIL_Clusters_6
Caption: patients; each provided written informed consent, with demographics and clinical characteristics as described in **Table S1**  Click here for additional data file
Genes (87): C7, HLA-DQB1, CXCL2, FGB, RAMP2, LIMCH1, APOC1, IFITM3, SAA2, ALB, EFNA1, ORM1, ADIRF, TNFAIP2, INSR, ANG, VTN, AMBP, FCER1A, GNLY, SPARCL1, CPE, RGS5, CNN3, AKAP12, HBB, SOCS3, CRYAB, COXFA4L3, APOA1, IGFBP7, ELF3, CALD1, KRT7, H2AC6, HP, S100A16, IL33, CXCL8, FCN3, JCHAIN, TRIM59, RTKN2, DEFB1, NNMT, EMP1, SPP1, HLA-DRA, CCL2, LYZ, SPRY2, AGXT, DNASE1L3, TTR, LTBR, HBA2, PLEKHH3, NRP2, APOC3, IL1B, HLA-DPA1, S100A9, CD9, TSPAN7, S100A8, SLC13A5, TIMP1, APOA2, GPX3, RNASE1, IFI27, CD36, SAP130, EGFL7, ERG, TM4SF1, ABLIM3, AZGP1, ADCY4, TCIM, ITCH, NHERF2, DEPP1, CLU, ADAMTS1, FABP1, MGP

Column: DataSheet_1.docx-6-NIL_Clusters_7
Caption: patients; each provided written informed consent, with demographics and clinical characteristics as described in **Table S1**  Click here for additional data file
Genes (98): BST2, FOSL2, CD38, B3GNT7, SLC16A3, SLA2, GZMA, NKG7, XCL2, POLR1F, APMAP, PIP4K2A, CDC42, MDM4, FAM177A1, POLR2K, SAR1A, SET, KLRF1, CD63, CHST12, ITGAL, HNRNPH1, CDC42SE1, MAP3K8, HSH2D, PLAC8, SH2D1B, CTSW, KLRB1, B4GALT1, GYPC, LITAF, TIGIT, TRA2A, C1orf56, AOAH, C16orf54, APOBEC3C, PIK3R1, GSTP1, YPEL5, ZNF331, LAT2, PRF1, CD83, CD160, GZMB, TYROBP, TIPARP, TNFSF14, KLRD1, PPP1CB, RHOC, CCL3, AREG, VPS37B, IFITM3, GADD45B, CTNNB1, IRF1, DUSP10, TXK, CD7, CMC1, DDX6, PDCD4, MCTP2, CD247, IRF8, DNAJB6, CEMIP2, IFITM2, IFITM1, FCER1G, STARD3NL, SRGN, CST7, MOB4, ICAM1, LMNB1, CLIC3, EIF3G, IFRD1, MAPK1, BCO2, DHRS3, XCL1, REL, CCL4, TMIGD2, SLC15A4, NR4A2, IL2RB, CLDND1, KLRC1, PPP3CA, SYTL3

Column: DataSheet_1.docx-7-TIL_Clusters
Caption: patients; each provided written informed consent, with demographics and clinical characteristics as described in **Table S1**  Click here for additional data file
Genes (86): DPP4, IL17A, FOS, TNFAIP3, NLRP3, MAL, TMEM63A, TRAT1, RBMS1, CXCR4, ANKRD28, RASGRP2, RPLP1, DYNLT1, ZFP36L2, RIPK2, TTC39C, RPL32, GZMK, RORC, RPS28, ODF2L, RPL41, S100A4, ANXA1, KLRB1, RPLP2, CD40LG, TPD52, OXNAD1, TC2N, IFNGR1, RPL3, IFI44L, GPR171, RPL31, RPL34, RPL11, IL7R, TRABD2A, ARHGAP15, RPS18, FKBP5, RPL36, RPL18A, CAPG, VSIR, FOSB, ZBTB16, RPL13, IL4I1, RPS29, PIK3IP1, RPS25, IFI44, GPR183, TSC22D3, PPP2R5C, CCR6, CD69, RPS4X, TXNIP, FLT3LG, CTSH, LTB, RPL10A, IL26, RPL35, RBL2, RUNX2, SLC4A10, S100A6, RPLP0, CD52, AQP3, PARP8, LST1, CELF2, MGAT4A, RPL12, LEF1, FKBP11, RPS19, KLF6, RPL28, RPS27

Column: DataSheet_1.docx-7-TIL_Clusters_1
Caption: patients; each provided written informed consent, with demographics and clinical characteristics as described in **Table S1**  Click here for additional data file
Genes (95): RHOH, ACVR2B, MZT2B, HLA-DQA1, GZMA, SIRAL2, SERP1, DDX3Y, FTH1, GADD45G, CD8A, CXCR4, DUSP4, HLA-DRB5, NSMCE3, GPR18, GZMK, UQCRB, RPS10, HLA-DRA, UQCRFS1, GUK1, RPL13, HMGN1, RAB5IF, CST7, CLEC2B, CYCS, SRSF7, PTMA, RPS4Y1, LEPROTL1, TNFRSF9, SLC2A3, IER2, STK17A, FABP5, GGA2, JUN, KRT10, NR4A2, HLA-DQA2, YPEL5, XCL1, CCL5, YBX1, OASL, DONSON, CCL4, RPS2, XCL2, NOP53, HERPUD2, KPNA2, RANBP2, ZEB2, TENT5C, TERF2IP, CD8B, TUBA4A, GADD45GIP1, MZT2A, ITM2B, MAP1LC3B, RGS1, ATP8A1, RNMT, MCL1, NSD3, PDIA3, PNRC1, PITHD1, EIF1AY, BCL11B, CRTAM, RNF19A, PIK3R1, BTG1, SRGN, ITM2A, PPP2CA, EIF4A3, ZNF331, CREM, UBE2S, HLA-DPA1, RGCC, VIM, HLA-DRB1, INSIG1, HLA-DPB1, SRSF2, LYST, FAM177A1, JUNB

Column: DataSheet_1.docx-7-TIL_Clusters_2
Caption: patients; each provided written informed consent, with demographics and clinical characteristics as described in **Table S1**  Click here for additional data file
Genes (93): APOC1, LYAR, FGFBP2, PYHIN1, APOA2, CCL4, MATK, HSPA1A, SAMD3, FCER1G, CHST12, CD160, CD300A, TGFBR3, CYBA, AOAH, C12orf75, PTPRE, KIR3DL2, GTF3C1, NKG7, AKR1C3, FCRL6, CMC1, C1orf21, HSPD1, STARD3NL, HSPE1, TTC38, GZMB, B3GNT7, CD63, EFHD2, APOBEC3G, MYO1F, SH2D1B, FCGR3A, TYROBP, ADRB2, CX3CR1, RAB29, UAP1, ABI3, CD247, KLRF1, HSP90AB1, APOC3, PRF1, CST7, SYNGR1, PTGDS, DNAJB6, PLEK, ZEB2, S100B, PLAC8, MAPK1, TTR, KIR2DL3, ADGRG1, KLRD1, AKNA, ALB, SH2D2A, MCTP2, GSTP1, HSPH1, IFITM2, LAT2, S1PR5, GZMM, PRSS23, GZMH, DOK2, THEMIS2, FGR, BPGM, SLC15A4, GNLY, PRMT2, GK5, GZMA, IFITM3, CCL5, SPON2, APMAP, LITAF, PATL2, CTSW, DSTN, HP, HSP90AA1, CCL3

Column: DataSheet_1.docx-7-TIL_Clusters_3
Caption: patients; each provided written informed consent, with demographics and clinical characteristics as described in **Table S1**  Click here for additional data file
Genes (99): RPL39, PFDN5, RPS19, RPL21, RPS28, EEF1A1, RPL13, MT-CO3, EIF3E, RPS25, RPS3, RPS15A, RACK1, TMSB4X, RPL18, IL7R, RPL3, RPS27A, RPS6, RPS3A, RPL18A, RPLP2, RPS10, TPT1, TMSB10, RPL35A, RPS23, RPL32, EEF1B2, RPL31, SARAF, PTMA, PABPC1, RPL19, RPL27, RPL6, EEF2, RPS27, RPL10A, RPL11, RPS4X, MT-CO2, RPS24, MT-ND2, RPL30, RPS5, RPL37, RPL5, RPL7, RPL27A, RPL15, RPL22, RPL26, RPL36A, RPL9, ANXA1, RPLP0, RPL8, RPS20, RPS9, RPL10, RPS21, RPL24, RPL7A, RPS14, CCR7, RPL23A, RPL29, RPL14, RPL23, RPS17, RPS16, RPS15, RPL35, RPSA, RPL41, FAU, MT-CO1, RPS29, TSC22D3, RPL4, CXCR4, RPS8, RPLP1, RPL34, RPL13A, RPL36, RPL28, RPS7, RPL12, ZFP36, RPS12, UBA52, RPS13, RPS18, GPR183, EIF1, RPL38, RPL37A

Column: DataSheet_1.docx-7-TIL_Clusters_4
Caption: patients; each provided written informed consent, with demographics and clinical characteristics as described in **Table S1**  Click here for additional data file
Genes (95): ZFAND2A, ATF3, BAG3, HSPA8, HSPA1B, CHORDC1, DNAJB6, NEU1, GIMAP4, HSPB1, ALDOB, TNFSF14, RGS2, DNAJB1, GZMA, CTSW, NABP1, TRA2B, LGALS1, CD69, JUN, HSP90AB1, TNF, APOH, ORM2, DNAJB4, HSPA1A, ID3, GADD45B, PTPN7, FKBP4, ORM1, FABP1, GBP3, ID2, CSF1, AMBP, ALB, UBB, SELENOP, TTR, STIP1, PRMT9, MYL12A, TAF7, APOA1, FTL, SERPINH1, IL32, APOE, CLK1, FOS, IER3, RGS16, IFNG, SOD1, PPP1R15A, APOC3, HOPX, APOC1, CCL4L2, DUSP1, MXD1, DNAJA1, DOK2, EGR1, HSD17B7, UBC, NUPR1, NUDC, TLE4, HSP90AA1, CKS2, TXNIP, SGK1, ANKRD37, BTG2, LPAR6, HP, FOSB, AHSA1, HSPH1, MRPL18, CACYBP, RBP4, TRAF3IP3, HSPA6, NR4A1, CCL3L3, APOA2, HSPD1, DNAJA4, SLC5A3, AHSG, HSPE1

Column: DataSheet_1.docx-7-TIL_Clusters_5
Caption: patients; each provided written informed consent, with demographics and clinical characteristics as described in **Table S1**  Click here for additional data file
Genes (95): PKM, B2M, PIM2, TNFRSF9, CD2, MAGEH1, S100A4, UBC, COXFA4, SUMO2, NAMPT, TBC1D4, ARL6IP1, ENO1, SRP14, ICA1, CLEC2D, CORO1B, IL2RG, METTL8, RHOH, BATF, CARD16, HLA-B, PARK7, CD3D, NCOR2, LSP1, BTG3, UCP2, MYL6, SAT1, PTPRC, CTLA4, RTKN2, BBLN, SAMSN1, RPS26, CCND2, RPS27L, GBP5, LAYN, ENTPD1, UQCR11, SIRPG, PFN1, DUSP4, IL2RA, FKBP1A, RHBDD2, LAIR2, HLA-DMA, IL32, RGS1, ARPC1B, CD27, BEX3, OAZ1, ATP5F1E, CD74, DNPH1, CXCR6, PGAM1, ICOS, HNRNPK, TNFRSF18, CD7, CTSC, HINT1, CALM3, FOXP3, YWHAB, SUB1, GLRX, GBP2, SOD1, TNFRSF4, CREM, ACP5, LTB, GAPDH, MAF, TIGIT, GPX1, PMAIP1, COX8A, UBE2B, ACTB, ARID5B, ATP5IF1, HLA-DRB1, H3-3A, HLA-A, HLA-C, ICAM3

Column: DataSheet_1.docx-7-TIL_Clusters_6
Caption: patients; each provided written informed consent, with demographics and clinical characteristics as described in **Table S1**  Click here for additional data file
Genes (94): PMCH, CREM, FABP5, ENTPD1, ID3, LYST, SRRM2, STAT3, TNFRSF4, TIGIT, RNF19A, LAPTM4A, CAV1, UBE2S, NMB, ZNF331, ICOS, RPS2, RTKN2, SNX9, MAGEH1, IGFLR1, ID1, HLA-A, HLA-DRB5, GPR18, OAZ1, LAIR2, CLEC2D, MS4A6A, BEX3, TBC1D4, UBC, ARID5B, SRGN, GADD45A, LIMS1, PTP4A1, NR4A2, SRSF2, RGS1, PHLDA1, BTG1, CD8A, RHOH, JAK1, BATF, HMGN1, JUNB, NR3C1, TNFRSF18, ICA1, LAYN, RGCC, TNFRSF1B, BTG3, CARD16, GK, RAB5IF, IKZF2, NOP53, GBP2, PTMA, CD27, MT-ATP6, AHI1, GEM, STX11, NSMCE3, FAM3C, TSHZ2, SOD1, SRSF7, ITM2B, PNRC1, CD200, DUSP4, TGIF1, GLCCI1, TNFRSF9, NSD3, H2AZ1, SAT1, DONSON, PMAIP1, CTLA4, ITM2A, TERF2IP, CD8B, RGS2, MT-ND2, SLA, MT-ND3, CYCS

Column: DataSheet_1.docx-7-TIL_Clusters_7
Caption: patients; each provided written informed consent, with demographics and clinical characteristics as described in **Table S1**  Click here for additional data file
Genes (94): ATP5MC2, B2M, CFL1, IL2RG, PMAIP1, HLA-B, TNFRSF9, CYTIP, LAIR2, PHLDA1, CTLA4, CARD16, RPS26, CD3D, LTB, ARID5B, UQCR11, TIGIT, UBL5, BIRC3, FTL, BTG3, SAT1, TMSB4X, COX7A2, VAMP8, UBC, IL2RA, GPX1, PARK7, SAMSN1, H3-3A, NAMPT, ALDOA, ARPC1B, RPS27L, SERF2, LGALS1, SUMO2, ACTB, ICOS, GLRX, SH3BGRL3, CTSC, NCOR2, PKM, CORO1B, PFN1, UCP2, GBP2, BEX3, CD7, PRDX1, ARHGDIB, CXCR6, RGS1, UBE2B, TBC1D4, ENO1, BATF, S100A4, LAYN, OAZ1, SOD1, FKBP1A, CD3E, SPOCK2, ATP5F1E, CKLF, CD27, HLA-A, TMSB10, SUB1, RPL8, ARL6IP5, TNFRSF4, CLIC1, MYL6, CD2, IL32, STK17B, RPS19, DNPH1, GAPDH, RPL41, LSP1, UGP2, DUSP4, FOXP3, ACTG1, TNFRSF18, S100A6, COX8A, HLA-C

Column: DataSheet_1.docx-7-TIL_Clusters_8
Caption: patients; each provided written informed consent, with demographics and clinical characteristics as described in **Table S1**  Click here for additional data file
Genes (94): ITM2A, MT-ND4, ATP5IF1, TOX, SRRT, TIGIT, HLA-DQB1, LIMD2, NR3C1, UBC, PARK7, COTL1, CXCL13, JUNB, HLA-DQA2, ATP5F1E, CYCS, SH2D1A, APOA2, CD8B, TNFRSF1B, RNF19A, APOC1, ZNF331, LYST, FYB1, TNFRSF9, MT-ATP6, AHI1, KLRD1, CST7, SRRM2, GEM, CD74, GZMA, SNAP47, FABP5, HLA-DPB1, NOP53, LSP1, ALB, HMGN1, CMC1, CCL4, CCL5, IFNG, MS4A6A, GSTP1, SRGN, HLA-DQA1, SIRPG, APOA1, ZEB2, SRSF7, CD8A, DUSP4, NMB, OAZ1, RAB27A, CRTAM, HCST, XCL2, JAML, NCOR2, NKG7, PSMB9, RGS2, RGS1, GAPDH, LIMS1, NR4A2, CD27, SRSF2, CREM, HLA-DMA, HLA-DRA, CTLA4, HLA-A, HLA-DRB5, HLA-DPA1, PTPRC, HOPX, YBX1, H2AZ1, HLA-DRB1, CCL4L2, PDCD1, CD84, CD7, TERF2IP, PTTG1, APOC3, ALOX5AP, FTL

Column: DataSheet_1.docx-7-TIL_Clusters_9
Caption: patients; each provided written informed consent, with demographics and clinical characteristics as described in **Table S1**  Click here for additional data file
Genes (99): RPL34, RPL10A, FAU, HLA-E, RPL21, RPLP2, MT-ATP6, RPL35A, RPL28, RPS13, RPS24, RPL18, RPSA, HNRNPA2B1, RPS8, GAPDH, RPL32, MYL6, RPL26, ACTG1, RPS4X, RPS29, RPL18A, ARPC2, RPL23A, ARPC3, LAMTOR4, RPL13A, HNRNPA1, CORO1A, MT-CO1, S100A6, EEF1A1, RACK1, RPLP1, RPL15, HLA-A, S100A4, RPL11, RPL39, RPL19, OST4, RPS15A, RPS17, MAPK13, RPS14, HLA-C, ATP5F1E, CD2, CD37, ACTB, MT-ND4, CD3D, RPS27, CFL1, EEF1D, RPS15, PSMB9, RPL8, TMSB4X, RPL37, LY6E, PTMA, CD3E, HLA-B, ARPC1B, B2M, GPSM3, CLIC1, MYL12A, RPL3, TMSB10, H3-3B, RPL6, SERF2, RPL36, RPS12, RPS19, RPL37A, RPL12, RPS16, PSME2, HCST, RPL27A, RPS27A, MT-CO3, NCOR2, RPS11, EVL, RPS9, RPS28, IL32, SH3BGRL3, RPS20, RPL10, RPS6, ATP5MC2, RAC2, RPS3

Column: DataSheet_1.docx-7-TIL_Clusters_10
Caption: patients; each provided written informed consent, with demographics and clinical characteristics as described in **Table S1**  Click here for additional data file
Genes (99): ARHGDIB, PCLAF, PSMB8, COX6C, ERH, RPLP1, BIRC5, OAZ1, PFN1, CFL1, H2AZ1, COX8A, CHCHD2, TMEM258, SERF2, ACTG1, POMP, MYL6, HMGB2, NUSAP1, SIVA1, SMC2, SUB1, ARPC5, CD74, PSME2, HMGB1, PSMA7, SRP14, SEPTIN7, NUCKS1, SUMO2, PSMB3, ARPC2, ANAPC11, H4C3, JPT1, PPIA, RAC2, SH3BGRL3, DBI, RPA3, BLOC1S1, ATP5IF1, SNRPG, PTMA, ACTB, RHOA, CORO1A, PSMB9, CKS1B, CENPF, MT2A, ATP5MC3, TUBB, ATP5MG, ANP32B, PA2G4, TMSB4X, CLIC1, PPP1CA, CARHSP1, ATP5MF, TUBA1B, HMGN2, CALM3, SNRPB, LDHA, STMN1, UBE2C, MAD2L1, CALM2, ATP5F1E, SRSF3, PSMA4, CDK1, ARL6IP1, RAN, DUT, UQCRQ, TPI1, DEK, PSME1, NDUFB2, ARPC1B, HNRNPA1, COX6A1, SLC25A5, ANP32E, HNRNPA2B1, HNRNPA3, GAPDH, TOP2A, H3-3A, PTTG1, UBB, H2AZ2, TK1, TMSB10
